Paper: PMC12271571
Source: Rummagene, which extracts columns of genes from supplementary tables. Genes are given as human symbols even where the study used another organism, and not in the table's order.

Column: alcohol_employment_mr_appendix_2jun25_agaf038.docx-2-Gene
Genes (45): ACSS1, ACSS3, ACTR1B, ADH1B, ADH1C, AGBL1, ARHGAP15, ARID4A, ARPC1B, BEND4, C4orf17, CADM2, DPP6, FTO, GCKR, GIPC2, HGFAC, IGF2BP1, INPP4B, KIF26A, KLB, MYL2, NPIPB9, NUCKS1, ORC5, OTX2, PDE4B, PHC2, PTGER3, RPTOR, RSRC1, SERPINA1, SEZ6L2, SGCD, SLC39A8, SPI1, SRR, TCF4, TET3, TNRC6A, TRIM66, WASF3, WDPCP, ZBTB37, ZBTB38
